Paper: PMC7055268
Gene lists read by software from the paper's tables and supplementary files (Rummagene). Names were converted to human gene symbols, whatever the organism studied; row order is not kept.

Column: 41598_2020_60890_MOESM1_ESM.xlsx-Supplementary_table_S1-Unnamed_6
Caption: with AKI induced by ibuprofen treatment. In total, 1,810 proteins were identified (Supplementary Table **S1**)  Supplementary information
Genes (1560): CCN2, LRRN4CL, TXN, EIF3B, ENAM, ENO1, GLUL, LY6D, MEPE, TNN, TF, MMP11, ENG, SERPINB5, SLITRK1, SOD3, OSCAR, CEACAM6, ALAD, PGK1, RGMA, IGSF1, CST2, VIM, NCR3LG1, FBN2, HNRNPA3, SERPING1, HSPA8, BPNT2, RTN4R, C1orf116, EVPL, NEU1, GRN, ITGAM, HMCN1, FGG, FLRT3, PDLIM5, CADM4, APP, ACTB, S100A1, EFCAB14, BIN1, TNFRSF17, EPHB2, CHGA, SIAE, ATP1A1, PSMA3, FMOD, AHNAK, TXNL1, CACNA2D1, IGFLR1, BSG, PVALB, PIGR, TMEM40, NCSTN, SPINK7, FREM2, VMO1, ADIPOQ, FAM174A, TMPRSS11B, PDIA6, CYP8B1, MCM3, NAPSA, CHIT1, DCHS1, CHST8, CLEC14A, CUBN, LOX, EML4, LFNG, ZNF429, MRC2, NAP1L4, FGFBP2, CAPN7, ARHGAP17, SKP1, CCN1, COMP, MMRN2, SCUBE1, JUP, FGL2, ANP32A, CFI, FRRS1, IVL, ENPP3, PNOC, ZG16B, COL9A3, KLK6, ETHE1, PLXDC2, CDH17, HNRNPM, ALCAM, FZD1, RAB10, ADAM10, FGFR1, SLC3A2, DDB1, CEACAM8, LOXL4, SHISA2, ADM, SPARCL1, HLA-DRB1, GFM2, SORL1, CPA2, APOC2, GPC3, ATRN, DLST, PCSK1N, KNG1, HABP2, EPHA4, ASGR2, FGFR3, CFD, TNS1, SLIT3, GOLM2, FZD8, ACP1, SIRPB1, LTF, LAMP2, DCD, FGB, SCN4B, GLA, PTPRN, PRADC1, TMED3, TNMD, CA3, PGC, LAIR1, CDH8, NPTXR, AEBP1, PKP1, FZD4, SPPL2A, PCDH12, MMRN1, CST3, COL5A1, COCH, ANXA11, SHMT1, SLC38A10, ASAH2, CLEC7A, BTD, CD300LF, AKR1A1, PAPLN, PTPRF, ALDOB, NAALADL1, ZKSCAN7, TPP1, CRNN, PRDX5, SLC12A1, SLC10A3, GOLM1, EPCAM, FGA, SHISA6, DSC3, ITGB2, PTGR1, C6, PLS3, CDH19, TBCB, LYNX1, RAB7A, LAMA4, PSMB9, NID1, PTPRJ, ZYX, PCDH18, C4A, LGMN, COL5A2, RTN4, SMR3B, EPHA1, FBP1, COL1A1, PDCD1LG2, HMCN2, VSTM2B, CAPG, MANSC1, C3, GLOD4, SERPINB8, TTR, PODXL, EMILIN3, AZU1, GAP43, NDRG2, LYZ, IL1R2, SYNE2, GP6, MFGE8, FURIN, TEX2, IL10RB, PRSS23, NHERF1, AGT, ICOSLG, PCSK5, ITGB1, FAM171A1, LRRC15, PGM2, HCLS1, GPR180, F12, BTN1A1, HLA-A, VASP, PSPH, IGFBP6, SGSH, C1S, PYGL, MLEC, PTGFRN, PRG2, ANGPTL2, SLURP1, NAGPA, CCDC80, HSPG2, RNASE2, PARK7, PRNP, ST6GAL2, CELSR3, REG3A, FCN2, DDX17, RBP4, P2RX4, LCT, MUC7, PRAP1, FTH1, ERH, NCR1, CEACAM5, GUSB, CRELD1, FUCA2, EPHA2, CS, C9, PTPRZ1, MXRA8, PSMA6, ACADVL, LASP1, C8B, CDH4, UPK1A, TKT, ACTBL2, GPRC5B, TPM4, EDNRB, B4GALT1, APCS, HSPA4, ELN, MYH14, SERPINB10, CALML3, CTRC, PGRMC1, YWHAQ, MYDGF, TNFRSF14, KITLG, CADM3, PEBP4, LDLR, URM1, PRDX6, HLA-DRA, LUM, EFHD2, CTBS, FAHD1, APOA1, VWA1, IGLL1, ISLR, RYR2, MPZL1, CD99L2, IST1, GUCA2A, BHMT, GSTO1, SERPINA12, ALPI, CAP1, TGFBR2, CYB5R2, TFPI, GLDN, ISOC1, RELT, AFP, PODXL2, SYNE1, CFHR2, PHPT1, RETN, FABP6, MEGF6, IGFBP1, CTTN, GNG12, GALNT7, SF3B2, PTTG1IP, PLXNB2, TAF10, TMEM119, COL9A2, DLD, GULP1, MVB12A, LAP3, PRDX1, SERPINB4, MRC1, EFNA1, WFDC1, PEA15, CPA1, ROR1, PGD, MUC1, CRABP2, LGALS7, LXN, IGSF21, ADAM9, PLB1, PYCARD, NGFR, DHX9, FTL, CALR, BPGM, PRDX3, MT1F, UFD1, KIAA0319L, JAML, ORM2, SCGB1A1, CPXM1, GAA, CLPS, CD59, ELFN1, CREB3L2, SLIT1, CANX, VSIG4, WDR1, GNPDA1, FAM234A, FAM151A, HPN, CNPY2, ELOC, CRIM1, EPHB4, CUTA, CTSA, NRXN1, CHGB, MATN4, COL6A2, LRP3, CSN3, CDH7, LRRC20, DNER, LBP, QPRT, NPDC1, CSPG5, CXADR, NOTCH3, LAMA2, TOE1, KLK7, HSPE1, PDLIM3, CGREF1, ENDOD1, ADAMTSL4, BAMBI, TPT1, SPRR1B, IL1RAP, HPX, COL3A1, DEFA3, EIF5A, COL4A2, F13B, HSPA6, MUC2, SUPT6H, ESAM, ORM1, H4C1, OXT, NUDT5, FER1L6, PTGDS, PTMA, VWF, PLA2G1B, IGFBP3, QPCT, ANXA3, FSTL3, AMN, DES, PGLS, AMBP, SCIN, PIANP, DGCR2, SERPINA7, NLN, SERPINB13, NCCRP1, RNASET2, CTSD, SELL, C5, VNN1, COPB2, COL11A1, JPT1, MMP8, SHISA5, MYH2, GALNS, GPRC5A, DEFA5, HJV, PECAM1, ACE2, XPNPEP1, CLSTN3, CD9, EEF2, TMEM25, CPZ, CPVL, MIA2, COL6A6, LTBP3, UPK3B, COL28A1, EPPK1, CST4, XPNPEP2, ITGA1, DPT, AMY2B, TNFRSF1A, DNPEP, SERPINA1, MAN2A1, DPP3, HEXB, RPS3, ZFPL1, CD14, LMAN2, SLPI, CALB1, RAB5A, PI16, MAMDC4, SDCBP, PLG, CHMP1B, CDON, CRKL, FBLN7, LTBP4, GPX3, UNC5C, GALM, PNPLA8, SERPINA5, CTSZ, KIF12, SPP1, HLA-DMB, GALC, HSD17B4, CLCA1, PRKCSH, INAFM2, SERPINA6, MPZ, TMEM106B, CSPG4, SERBP1, RGN, ELOB, EMILIN1, TGFBR3, TGM1, TPI1, UEVLD, TRHDE, CNTN1, MPST, CD63, GSS, CLIC1, CD33, VASN, TREML1, NUTF2, CD209, ADH5, SFRP4, GPI, LILRA5, DBN1, FLRT2, NTNG1, CHI3L1, AFM, GSTM3, HEBP2, GPC1, CD248, CA2, PRTN3, CD177, GM2A, MIF, LTA4H, PCMT1, SCG2, CRB2, THBD, TMSB4X, CLU, ROBO4, CD36, PSMF1, FUCA1, PITHD1, HYOU1, CPE, SUSD5, COL15A1, A2ML1, TNFRSF12A, GFRA1, SUMF2, GAPDHS, COL18A1, ACVR1B, PAPPA2, PCDHGC3, YWHAE, FDPS, SLC5A1, LMNB1, ANXA5, MGAM, H1-5, SLITRK5, CPPED1, MLH3, SLC44A2, B4GAT1, SQSTM1, VSIG2, PRR12, PDGFB, PSMA4, PAXX, LCN15, OGN, SMPDL3A, SPOCK2, S100P, IGDCC4, RECK, PRDX2, VWA5A, YBX1, SIRPA, FGFR4, CDSN, POSTN, UBXN1, PNLIPRP1, CDH6, GGCT, MANBA, JAM3, ENPP2, EZR, CCS, STAMBP, L1CAM, MMP2, PSMB3, HSPD1, MCAM, PDGFRL, LRRC19, BMPR2, BKGD, TMED7, SCG5, SOD1, VCAM1, ITLN1, ARHGEF3, DSPP, ARSA, RBP2, CAPN2, PCBP1, MELTF, CELA3A, NID2, GGH, PSMB8, CD200, CETP, FABP2, BLMH, F10, CDH11, CPQ, TALDO1, SELENBP1, FBN1, PTK7, GFRA3, F11R, MASP1, MAT2A, SERPINC1, ARSB, GLO1, UCMA, MTUS2, LMNA, SPP2, PDLIM1, MASP2, GC, ZNF185, SCUBE2, VSTM2A, APEH, RPL6, SMPDL3B, UFM1, IL36G, PTPRN2, DLG5, BOC, ADRM1, APOA4, CCN4, CD40, HEG1, CDH13, GMFB, PROZ, BPNT1, IDI1, APOA2, LEAP2, HSP90AA1, ST3GAL6, COL12A1, PROM2, EGFR, CANT1, FSTL1, PVR, SPRR2G, COL5A3, LAMB2, ENTPD3, PIP, TTN, EFNA2, SDC4, CNTN3, HRG, PKM, MARCKS, SGCE, MAPK1IP1L, FABP5, P4HB, MUC6, TMEM165, DLL1, GALNT2, CBR1, TMPRSS2, NOTCH2, MPO, ALDOA, MB, PTPRG, AGER, ADAMTSL3, MEP1A, DUS1L, HSPB6, DPEP1, COL26A1, MMP7, NUDT1, GMFG, F5, DSG3, F9, APOC3, PPIB, C7, ENDOU, C11orf87, RAD23B, LCAT, ACP2, NHLRC3, REG1B, LAMP1, PSMB2, WFDC2, BROX, PUDP, FOLR1, CEACAM1, KAZALD1, LRG1, SFTPD, SHBG, ADGRL1, CDH5, CLCC1, PCOLCE, CAPZB, FCGBP, IL6R, AP1B1, ATOX1, RBP1, LGALS1, LAMB1, EIF3H, DEFB1, MUC5B, SUPT5H, VTA1, PGLYRP2, VCP, DPP7, ASAH2B, GSR, MIEN1, CPB1, SPON2, MAN2B2, MZB1, DAG1, COL10A1, SELENOP, PEPD, SOD2, SPRR3, BCAN, RIDA, PSME1, LRP1, SPTAN1, LRP2, CTSB, AHSP, TP53I3, GLTP, KRT18, SYCP2, COL7A1, DTD1, HSPB1, CELA3B, ITIH1, S100A10, TLN1, ANXA13, C8G, IGLL5, PRG4, FBLN2, BASP1, TGFBR1, CDH15, PDIA3, STMN1, CRABP1, TNFRSF11A, ICAM2, MDH2, ADGRG7, CTSC, A2M, MYOC, DDR1, EPDR1, CD27, UBE2K, CAPZA1, TSG101, EPHB6, PROS1, NCAM1, CST1, ACP3, CPNE3, MFAP5, SEMA5A, CDHR5, PRRT4, DPP4, HAAO, CLEC11A, EPB41L2, SNCA, NES, CLMP, ACTN4, TSPAN6, SFRP1, TNC, DLAT, MUC13, FOLR3, HBA2, CD46, S100A6, PLD3, SERPINB3, FAM3C, PTPRS, ACTG1, CD7, ARG1, DAB2IP, TYMP, WFDC3, ATP1B1, CDA, FLNC, MOCS2, MTPN, CPM, IL18BP, SH3BGRL3, KIRREL1, HAL, LTBP2, STAB1, CILP, MEGF8, CAPN1, GLS, RAB25, F2, IGSF8, CAST, LYPD3, ENOPH1, TGFBI, JAG1, CALU, GPRC5C, TMEM132A, MRGPRF, AHSG, PLAUR, XG, NEO1, CREG1, WHAMM, MLN, UGP2, KCTD12, SERPINF1, APLP2, SDF4, CA1, SYMPK, VIL1, CCL15, TNFRSF21, KIAA1549L, TBC1D10B, EPHA7, HBG2, FDX1, TMOD3, TPD52L2, CAT, SPARC, B3GNT2, ADAMTS1, IL6ST, GLTPD2, CD320, SERPINE2, CA4, RARRES2, HAVCR2, ISLR2, GP2, GSN, ENPP7, IGFBP2, HSPA5, MEP1B, NIBAN2, CYTL1, AHNAK2, VAMP2, ALPG, IGFBP5, THY1, PRH1, PILRA, TRIM29, IDS, COL16A1, ALPL, TTYH3, FAT4, NRP1, SERPINB2, TGOLN2, CFH, LALBA, WSCD1, ARHGDIB, ADAMTS3, IL2RA, PGLYRP1, HTRA3, TNXB, DBI, LYVE1, LAMA3, DLK1, KLK13, ERP44, PNP, BIRC6, GAS6, SLK, CDH1, TACSTD2, PIK3IP1, RTN4RL2, PCDH1, ADAMTS2, MMP9, SPINK5, CCER2, NAGK, MUC4, SPRR2A, CSTA, CFP, KRT6B, MDH1, PDGFRB, PENK, MSMP, DSC2, FAT2, EPS8L2, COL11A2, SERPINB12, MAPT, TGM2, CRYZ, CD99, EIF6, IDH1, MAGEB6, ANGPTL1, SCPEP1, ABRACL, VILL, MUC5AC, CDH2, CD93, CXCL16, PSMB6, PLA2G15, MAN1A1, PLBD1, GNAS, ALDH9A1, EFEMP2, OPRK1, CD44, DDAH1, CSN1S1, CORO1A, KLK8, GUCA2B, LY6H, NCAN, TMEM59, SDK1, BST1, TCN2, SCARB2, ITFG1, CHMP5, CNOT12, SLC39A14, RPGRIP1, SCEL, SLC44A4, SFN, OMD, SYNPO2, CILP2, LAMA5, SBSN, CELSR2, CEACAM7, HBG1, MARCKSL1, CDC5L, CFB, PXDN, THBS2, ANTXR1, CHL1, AREG, TWSG1, CTNNB1, ENPEP, ADAMDEC1, OLR1, AHCY, PRIM2, IQGAP1, RNASE1, XYLT1, FCAMR, FABP7, NPM1, LDHB, SERPINF2, TXNDC17, DNASE2, FH, TBCA, NQO2, CTHRC1, GDF15, FABP1, TCN1, LSAMP, CSF1R, OLFM2, OTOF, SORT1, NENF, COTL1, LAMC2, PCDH7, CST6, TSN, BMP1, CRISPLD1, FLNA, FRZB, RCSD1, CLSTN1, AKAP12, IGF2, RCN3, CDHR2, CTSO, FAM20C, ANPEP, IL1RN, LOXL1, C4B, SERPINA4, BID, MDK, THBS4, PFN2, PSMA7, NCAM2, NECTIN1, C8A, CALML5, CSF1, ITGA7, CSTB, HINT1, CTSL, ADGRG6, PGM1, SLC3A1, GANAB, CEL, YWHAZ, AXL, NFKBID, TFF2, NAXE, SERPINB1, DSG1, BLVRB, AP2B1, SFTPB, MSLN, NEGR1, NT5E, NAGLU, PLTP, PCDH17, CHMP4B, NIT2, ME1, PRCP, RNH1, CTSS, TAGLN2, SHMT2, EML2, HSPA1L, ADGRF5, TXNDC5, GOT1, ASGR1, GORASP2, PROM1, LYPLA1, ROR2, SPRYD4, ABCA2, EPHA5, CTNNA1, GSTP1, EMCN, FZD6, NSFL1C, COLEC12, DSP, TIMP1, VEGFC, SPINT1, LGALS4, CREB3L3, FBLN1, GBA1, HSP90B1, EHD4, SERPINB7, UPK2, PDLIM7, SUSD2, ITGB8, CHSY3, IGFBP4, C1RL, AZGP1, MAP4, PSMB1, GASK1B, APOB, SULF2, EFNB2, CD163, STXBP5, EIF2AK3, NRP2, CD276, ACTN1, PSMA1, VCAN, TFF1, HSPA1A, SERPINA3, ADAM22, CFL1, LRFN1, HEXA, SPRR2E, TINAG, TMPRSS11D, CADM2, YWHAG, IGFBP7, CDH3, DKK3, SERPINB6, PSMA5, CD74, LAMC1, VTN, ACAN, AMPH, PCBD1, ALDH1A1, PLA2G2A, DLK2, ANXA4, MAN2B1, COL14A1, LGALS3, PYGB, APOD, PRND, FLNB, TOMM22, PRR4, MUC17, NECTIN4, NAGA, PSMA2, PTPA, SDC2, MSN, NPY, CD84, CD47, HLA-DQB1, LTBP1, ACVR1, NECTIN2, LILRB4, APOH, S100A2, DMBT1, CHODL, CRK, TNFRSF19, TFF3, PSMB4, YIPF3, OGFOD3, TUBA4A, SPINT2, HSP90AB1, EEF1G, PPIC, REG1A, COL6A3, GLB1, TINAGL1, FOLR2, FYTTD1, HSPA2, NUCB1, PRDX4, EPB41L3, MYLK, NUMA1, GDA, COL6A1, TMPRSS11E, VGF, RSL1D1, ADGRG2, MBL2, LDHA, DHRS11, GAPDH, TAGLN, DDR2, PRSS2, GPR37L1, FCGR3A, HMGCL, FETUB, OLFM4, NPPB, OAF, PTPRR, SECTM1, SORCS1, GNS, FSHB, HMGN1, GOLIM4, PNLIPRP2, S100A11, IFNAR2, TMSB10, MADCAM1, MYH9, HTRA1, ATP5F1A, ALOX12, HNRNPK, AOC1, ENSA, ICAM1, STOM, SERPIND1, OGFR, VCL, SHISA7, NPPA, S100G, TSPAN1, GLRX, PSCA, GP1BA, WNK1, YWHAB, FAM3B, CRHBP, ARHGDIA, TMPO, RNF149, ESD, CD55, SI, PSMB5, LGALS3BP, SELENOM, LCN2, XDH, LSR, ADAMTS17, PLEC, NBL1, PSMD2, EPHB3, AKR1B10, PPT1, ISG15, PAM, IGSF11, ECM1, PROCR, ITIH4, ATP6AP1, LRRN4, ART3, LTBR, TGM3, FSCN1, CTSG, IGF2R, CLN5, GRB2, EDN3, HDGF, GINM1, ABHD14B, PEBP1, NCBP2AS2, ROBO2, PLIN3, FNDC1, CD58, APLP1, TXN2, C4BPA, CAMP, NRXN2, CD5L, ADAMTS4, FABP4, CD300A, PDCD6IP, JAM2, FLRT1, ACE, HHLA2, CADM1, A1BG, PDE4C, BCAT2, PEAR1, PRSS8, LAYN, PRSS27, SRP68, FAH, DMP1, FZD9, FBLN5, CFHR1, TPD52, CSN2, CTSH, NTM, IFI30, DDAH2, GGACT, FABP3, PPL, PCOLCE2, SERPINI1, TSLIG1, GOT2, GRP, SRPX2, OTUB1, ATP5F1B, ZG16, ALDOC, CAPNS2, CAPNS1, RP2, CNTFR, DSC1, CRISP3, EGF, PLBD2, APOE, PI3, RNF13, B2M, CP, SCARF2, MTAP, FGL1, PTPRD, UMOD, MVP, MATN3, GLG1, EFNB1, CLCA4, KISS1, ADD3, CA6, SPINK1, NME1, COL2A1, EFEMP1, ECM2, SUMF1, WFDC12, NONO, ELANE, PNLIP, UBE2V2, DNASE1, IHH, PSAP, LCP1, PDIA4, ANXA1, FGFR2, NPEPPS, CASP14, ADA, HLA-G, COL9A1, GAS1, S100A8, LNPEP, AKR1B1, RPUSD2, SPRR1A, CKB, LRRC4B, CPA4, CDH16, APOM, ADIRF, THBS3, AGA, SH3BGRL, ENPP4, TJP1, SYPL1, NPC2, AGRN, ASAH1, CNDP2, EMILIN2, ERO1A, PFN1, TYRO3, CZIB, QSOX1, MST1, VAT1, BCAM, FN1, KLK11, S100A9, CRELD2, KLK1, COL1A2, CD300LG, MME, SDC1, PPIA, UCHL1, CARHSP1, DSG2, LYPD2

Column: 41598_2020_60890_MOESM1_ESM.xlsx-Supplementary_table_S2-Unnamed_4
Caption: with AKI induced by ibuprofen treatment. In total, 1,810 proteins were identified (Supplementary Table **S1**)  Supplementary information
Genes (420): EMILIN2, CHGB, CALML5, SERPINA7, MMP2, CEACAM1, PRH1, CFB, ADH5, MLEC, SUSD5, S100A10, ENOPH1, CD209, CILP2, NEU1, GSS, PYGL, AHSG, PRDX2, LAP3, CRK, MEP1A, ADAMTSL4, TPM4, PLB1, UCHL1, TFF2, AGA, DPEP1, FBN2, PTPRN2, APOA2, NPPB, PPL, QSOX1, ABRACL, HBG2, SDC1, MASP2, SRPX2, APOM, PKM, ITGAM, ROBO4, PLA2G2A, CZIB, EPHB4, ANXA5, PTPRG, FGFBP2, HYOU1, MARCKS, HTRA1, VCAN, MASP1, PARK7, CA1, CD93, FTH1, AOC1, S100P, FOLR1, HLA-DRA, APOD, MUC2, BCAM, A2ML1, CTSA, HSPG2, WSCD1, PSMB6, SERPINB1, DMBT1, SFN, ACTN1, DPP4, PLEC, CD55, EPS8L2, VSIG4, VSTM2A, LDLR, PRG2, TF, RBP1, OSCAR, ATP1A1, CD63, HLA-DRB1, ADRM1, MCAM, CDHR5, PSMF1, SOD3, FLNC, HABP2, CANX, CST4, CEACAM7, CDH3, FAM3C, CFL1, PTK7, PSMA7, PGLS, ADGRG6, PFN1, SPP1, DSC2, DLK1, ALCAM, SELENBP1, STOM, FLRT3, ENPP7, CTSD, CHGA, TFF1, ORM1, ICAM2, CD74, JAG1, MAN2B2, IDH1, MMRN2, CNTFR, MDH2, NBL1, TSLIG1, CAP1, MEP1B, CP, VAMP2, PIGR, C5, BKGD, DAG1, GP1BA, HBG1, LCAT, UPK2, FAH, L1CAM, GP2, CELA3A, CSF1, VCL, PRSS2, TTR, CDH8, LFNG, FNDC1, PEPD, AGT, ADAMTS2, IGDCC4, CD7, ASAH2B, HPX, COL15A1, MYOC, LCT, SERPINF1, MEGF8, DSG2, XDH, GC, GP6, SERPINB6, PSMB2, EMILIN3, CPPED1, SERPINB8, LYNX1, TRIM29, LCN15, ADAM22, DSG1, CTRC, SERPINB2, FBLN5, GPX3, PLG, PCDH12, TNN, CHMP1B, CGREF1, CRNN, IGF2, CD27, PCDH1, ENPP3, GMFG, OGFOD3, SDF4, SCUBE2, ATP6AP1, PDIA6, LRRC19, QPRT, LRP2, PSMB1, HNRNPM, MXRA8, ATOX1, PGLYRP2, C8A, MUC13, AXL, MDH1, LGALS4, SNCA, NEO1, CD9, ADAMTS4, DDB1, SOD2, LGALS3, SIAE, NAGK, IGFBP7, DBN1, CLCA1, SGCE, STMN1, GLTPD2, LYZ, EFNA1, MAN1A1, SERBP1, C4A, APCS, FSTL1, ANXA13, NQO2, ELOB, TNFRSF11A, ARG1, NHLRC3, LGALS3BP, PROCR, SERPINB3, GGACT, CARHSP1, MUC5B, CALML3, TGM3, EIF5A, COL6A2, SCGB1A1, SMPDL3B, SERPINF2, ASAH1, CRELD2, SERPINA5, NAALADL1, CD300A, PRSS23, MUC4, ACE2, MME, PSMA4, TP53I3, LAMP1, CHMP5, AZU1, ORM2, CAT, SORT1, EPHA1, PCDH18, LMNA, CNDP2, PCDHGC3, FAHD1, GDF15, LYPLA1, DHRS11, EFNB2, NCAM1, ALPI, ISOC1, GSR, VCAM1, DLD, ANXA3, A2M, CHST8, TNXB, CEACAM5, AFP, APEH, SPARCL1, PGLYRP1, AKR1B1, NOTCH2, ADAMDEC1, LOX, CUBN, TPI1, PRDX1, SELENOP, BPNT1, SERPINC1, COL5A2, DLAT, TREML1, CELSR2, RTN4, ALAD, ATRN, YWHAG, PSMA3, OGN, HMCN2, CST3, CDHR2, ANPEP, FGFR4, NPM1, SYNE2, CANT1, ATP1B1, FCGBP, TGM1, CELSR3, PRDX4, WNK1, C4B, RAB7A, TMPRSS11D, COL11A2, ASAH2, PSMA5, GNS, MSLN, SI, CLMP, MFGE8, TBC1D10B, CTSZ, NCSTN, LMAN2, EIF6, PRDX6, ADAMTS1, GOT1, MOCS2, CPM, CDH17, LUM, COL2A1, CPA2, XPNPEP2, S100G, CD14, CDH15, EPCAM, EEF2, SPRR1A, GPC1, AKR1B10, KLK8, MYLK, CRELD1, APOC2, KLK1, SMPDL3A, S100A11, CFHR2, COMP, TMPRSS11B, FUCA2, PEBP1, C3, FN1, GPI, DCD, UFM1, DNPEP, CAPN1, A1BG, CDH6, CAPNS1, OLFM4, LTF, CELA3B, VCP, PRG4, GOT2, SBSN, MYDGF, CPA4, ACTN4, SERPINB4, ACE, ITLN1, COTL1, LCN2, SLIT1, CA4, AHNAK, CALR, NPPA, VWF, MUC5AC, FAM151A, CNPY2, ADA, CADM4, IL1R2, FABP7, PTPA, ATP5F1B, IGSF8, MMP9, PDCD6IP, VASN, GSN

Column: 41598_2020_60890_MOESM1_ESM.xlsx-Supplementary_tabke_S3-Unnamed_3
Caption: with AKI induced by ibuprofen treatment. In total, 1,810 proteins were identified (Supplementary Table **S1**)  Supplementary information
Genes (162): MDH2, SERPINB1, SPP1, MUC5AC, SPARCL1, GNS, FUCA2, LTF, CD93, CZIB, SERPINA5, HTRA1, AGA, SBSN, SERPINB4, LYZ, ADAMTSL4, MAN1A1, DSC2, SERPINA7, SMPDL3A, PGLYRP1, LGALS3BP, FAM151A, PGLYRP2, HPX, APOD, GP2, NCSTN, HYOU1, SERPINC1, C4B, ACE, FAH, LGALS4, CALML5, S100P, DMBT1, CALML3, PRSS2, CDHR2, PEPD, GC, IGF2, FTH1, A2M, ASAH1, QPRT, BCAM, VWF, ITLN1, LUM, PSMA4, ATP1B1, CSF1, RBP1, NEO1, ANPEP, AGT, PCDH12, CA1, TNXB, CTRC, APEH, SLIT1, LRP2, CEACAM1, DSG2, TPI1, CALR, XPNPEP2, CD63, DLK1, A1BG, C3, ENOPH1, AFP, SIAE, ALPI, CTSA, PROCR, TF, FLNC, COMP, MME, LMNA, COL5A2, PSMA3, GSR, IDH1, ADAMDEC1, SOD2, COL6A2, CFHR2, AHNAK, FABP7, CANX, CELA3A, PRG2, COL11A2, HLA-DRA, CLCA1, CDH15, CDHR5, FCGBP, HBG1, MASP1, VSIG4, FAM3C, FLRT3, FBN2, CELA3B, ACTN4, CRK, MASP2, CST3, ANXA5, MYDGF, CADM4, LDLR, OGN, LOX, MUC2, CLMP, SCUBE2, CFL1, C4A, CD209, COTL1, NPM1, SUSD5, PIGR, CDH6, LCN2, MEP1A, CTSD, CNDP2, FOLR1, VCAM1, PGLS, SDC1, CTSZ, COL15A1, ENPP7, LAP3, CDH17, SERPINB3, SI, VASN, EFNA1, ROBO4, LGALS3, CD14, SERPINB6, OLFM4, CILP2, TFF1, LMAN2, BPNT1, IGFBP7, GOT2, DPEP1
